Paper: PMC8530991
Gene lists read by software from the paper's tables and supplementary files (Rummagene). Names were converted to human gene symbols, whatever the organism studied; row order is not kept.

Column: 41388_2021_2001_MOESM2_ESM.xlsx-Sheet1-gene_symbol
Caption: MACE-Seq day 0
Genes (52): ANXA1, SLC22A31, ZSCAN18, IFITM3, LLGL1, INHBE, MT-CYB, GDF15, ZNF467, SERPINF1, MT-ND4, FKBP10, FHOD3, SHC2, ANKRD1, MT-CO2, HBD, MT-ND6, SKAP1, HSPB8, MT-CO1, NOTUM, AKNA, MT-CO3, INPP5D, PBX2, HSPA5, SP110, GALC, EMILIN2, PDIA4, H2BC12L, EGR1, MROH8, ARHGEF25, SH2D3C, DERL3, TCEAL7, HSPA6, NUPR1, CELSR3, CCDC71, FUT1, CDH15, LMO3, NIBAN1, PLPPR3, DDIT3, ALOX12B, CEL, RAPGEF3, ARC

Column: 41388_2021_2001_MOESM6_ESM.xlsx-Sheet1-ID
Caption: ATAC-Seq day 0
Genes (560): OR2T7, SLC16A4, YEATS4, PDC, DRICH1, CHMP2B, DLGAP3, MARCOL, KANK4, IRF1, GGTLC3, KDELR3, EEF1AKMT3, TCF7L1, C22orf31, NIPSNAP3A, HOXA4, WWP1, STAT6, FAM107B, CXCL9, SNAI3, DCT, CTTNBP2, NXNL2, ZEB2, MPO, CLDN20, UQCC2, KIAA0408, TMEM200C, CKMT2, KIF25, ZNHIT3, NT5C1A, MUC12, TBC1D26, GGT6, HMGCL, CLCA1, COL4A3, ACBD3, SCGB1D2, NKAIN2, C2CD5, RDX, ODR4, BRDT, UNC5C, IFT70A, FGFBP2, TMEM151B, ALDH3B2, ASGR2, PTER, CTRB1, TMEM95, OGFR, CFAP58, ZNF770, DDIT3, KLF17, SRD5A2, MMP23B, OR5AU1, SLC6A4, APOD, TRABD, GNAI1, BABAM1, EPPK1, TIMP2, SBK1, PAIP2B, FBXO48, SYNE4, NUP210L, SPATA13, FADS6, LCN8, QPCT, OXGR1, CFAP97, FGF4, UBQLN4, NTHL1, POLR1C, CBX2, FGR, DCTN6, RPL29, TTC24, GNG13, IL12RB2, ACSM4, NAPG, MGST2, MRPL12, HSPB9, CNTN5, PARP2, LYSET, SH3TC2, IL13RA1, MAPK3, HYKK, SCN7A, TRIB2, KCNH5, ZNF318, CYB5R2, PTX4, MCAT, TFAP2B, ANO1, ELAVL3, GOLGA6L4, TVP23C, ADH5, PIK3R6, BLTP3A, DACH1, SLC6A20, UPP2, COQ3, MEPE, TMEM100, LAIR2, UGT2A3, DRC5, ABCD2, LIPH, ABCB4, FKBP7, ARSH, GPR157, ALPI, MSR1, NYAP2, TSPO, MYL2, AMMECR1, CCR6, CEBPE, HPX, MAOB, SLC45A4, CACNG1, GFER, KBTBD8, COMMD10, P2RX1, ZNF93, SLC40A1, IRS2, CTSD, CXCR4, TBX1, INHBC, SPRY3, PTH, ST20-MTHFS, CTSF, DHX15, ZNF75A, TCEAL8, PRKG2, HVCN1, CBFA2T3, ZWILCH, USP17L10, PTRH1, GRIA1, MAP1LC3B2, WNT7B, TAAR5, S100A5, HCK, MRO, OR11H2, GID8, TMEM184A, SRI, NSUN5, DHX33, SCARF2, SHOX, CDK11A, CHPT1, CSF3, GPM6A, HSBP1L1, PI16, SLC22A12, SLC10A6, CDX1, MMP10, FCRL6, SUPT3H, CXCR1, BABAM2, TAS1R3, OR5A2, GGTLC1, ATP13A4, MARCHF6, STAP2, UPK1A, EMC4, VSTM4, ANKRD39, TRIM21, OLIG2, LOC127814297, PSMB11, LOC124904542, PRG3, CRYBA2, GRIPAP1, ADGRA3, ROCK2, OR51M1, PCNP, TTC22, ZNF664, EREG, SPZ1, OR4F5, KCNMB2, SMYD4, XYLB, MRPS31, ZNF385C, PRIM2, SEC14L6, GRK3, MIOX, MINDY4B, CLUL1, KLK6, C1orf105, GOLT1B, UBE2D4, ACSL1, ZNF169, SQOR, TNNI3K, ARHGAP29, VSIG10L2, PSG6, ADGB, HTR2B, TAAR6, TBX21, CRYBB3, SLC17A9, ANKRD34C, ZNF408, COMMD5, ALG1L2, FTCD, PRRG1, ARL14EPL, DNAAF5, CMA1, PRKCZ, CCDC25, FOXC1, RAB28, KCNK9, IKZF5, SEZ6L2, ICOSLG, ZNF275, SLCO2A1, KLK9, OR2V2, DUX4, SPATA9, KRT16, FAHD2B, WNT16, MAPKAPK2, PCBP1, CHERP, HECA, CRX, MLANA, ZNF358, H1-0, KISS1R, DGCR6, NUTM2E, HOXA1, GRHL3, CLPX, FAHD1, CCDC39, GPKOW, ITGA11, ACTC1, RSPH10B, SGO1, RNF222, LRRC74A, ZNF827, NID2, CD226, GRK2, KCNU1, M1AP, R3HDM2, GAB4, FKBP1A, GABRA4, OAZ1, HENMT1, XKR9, SIM1, NFKBID, UGT2B7, RAD21L1, NUPR1, MAPK11, TPM1, VPS33B, PDIK1L, TUBB2B, GLTPD2, HMGN3, AFAP1L1, ZIC2, SPMAP2L, TCF7, LHFPL7, NR1I3, GBA2, ZRANB2, NOP10, KLF18, RAX2, A4GNT, NFYB, KCNK7, MRPL22, SH2D3A, SMC2, HBD, GAGE2A, TPPP, TYW5, CCL28, ZNF81, AMPD1, DYTN, ZBTB47, SPEM2, ALG10, RBFOX1, SMKR1, TRIM6-TRIM34, CNTN4, PABPC1L2A, CETN3, PTPRC, GPT, RORB, MGAT4C, UBALD2, LYPD1, KAT14, NMD3, IL25, RTEL1, HAND2, LBH, NSUN7, MYH7, GNAT1, SHD, SMIM47, KRT83, ZNF480, MDFI, PRR5, SAMD9L, XAGE1A, INS-IGF2, AFG2A, CIROZ, AQP12A, EEFSEC, RGS2, PLA2G2A, GRM1, RNFT1, CPS1, DNMT3B, LURAP1L, NT5C3A, GATA1, DSG2, TCEAL1, CFAP251, CEBPG, RHBDD3, IDH3B, EFCAB13, EPHA5, RBIS, TSPAN2, JCAD, ZNF528, STKLD1, PKP1, NEUROG1, OR2T11, TGFBR1, LAMP5, CCBE1, SCN1A, ZNF189, ZDBF2, TBX6, TNFSF12, PPP1R1B, KEAP1, TDRD5, HCRTR2, ALKBH8, MVB12B, CETN1, LBX1, DHRS2, SETD1B, CDH12, ZNF697, MRPL58, WDR72, C19orf12, MDGA2, NUDT19, SEMA3G, SLC1A4, BAG1, BIN2, CALML5, ADGRB3, C1QTNF8, IFT38, ZNF454, UBE2R2, PBXIP1, CIMIP6, EHD2, SGCZ, DUSP23, DUOXA2, CPB2, ENTPD8, LY6E, GMIP, NEK6, CLDN14, MRPS34, TAF13, RPS8, FER1L5, LNX2, SLC25A18, VMA12, EXTL3, KCNMB1, GPR160, ADAM32, STARD3, CPAP, OR2B11, GTF2F1, PIK3CD, APOBEC3D, PTPRT, NPIPB2, PLD2, SYCE3, HPDL, TNFRSF11B, BLZF1, SSH3, RBPJL, HPCA, FGF10, MPZ, PABIR3, ZNF426, PTGER4, GLRA3, RHEX, TMPRSS6, TASP1, NPDC1, BCO1, DNAJC30, EEF1AKMT2, ALDH3B1, SPMIP8, PDZD4, MIER2, KIAA1549L, SMIM36, ZNF888, CBX7, SMIM41, CEBPZOS, RPL13A, VSTM2B, SERINC4, NRSN1, LIX1, STX16, NEDD8, CLEC18A, SLC25A29, HSPA5, AP3D1, CELF3, OLR1, CARM1, OR2A14, GJD4, ANKRD18A, TNFAIP6, CLSTN2, OR10H5, SYT16, SLC4A9, C1orf94, TGM3, RPUSD1, COPS7A, PRR22, HYAL1, PSMA8, PGGHG, PIK3CA, ADGRF4, BICRAL, SLK, C1orf226, ESRRG, ARFGEF2, ZNF385B, CPN2, APBA3, KRTAP3-1, TDO2, SH3YL1, TDRD1, CATSPERB, ENTR1

Column: 41388_2021_2001_MOESM4_ESM.xlsx-Sheet1-gene_symbol
Caption: MACE-Seq day 12
Genes (50): GALC, TCEAL7, SKAP1, ANXA1, SP110, ZSCAN18, ARHGEF25, CEL, EMILIN2, ATF6B, RRAD, ANK1, SLC12A8, NIBAN1, ZC3H7B, SLC22A31, EDA2R, P2RX1, MIF, HBD, ANKRD1, LLGL1, IFITM3, FHOD3, MT-CO1, HSPA6, PNPLA4, HSPA1A, PBX2, HBB, CCDC71, GDF15, LMO3, MT-ND6, MT-CYB, CGN, MT-CO2, HSPB8, MT-ND4, SULT1A1, PLPPR3, BEND5, FKBP10, RBAK-RBAKDN, ALOX12B, IQGAP1, DTX3, MT-CO3, INPP5D, MXRA8
